Paper: PMC10576092
Gene lists read by software from the paper's tables and supplementary files (Rummagene). Names were converted to human gene symbols, whatever the organism studied; row order is not kept.

Column: 41598_2023_43982_MOESM10_ESM.docx-0-TF
Caption: expression, we performed transcription factor (TF) prediction with JASPAR (https://jaspar.genereg.net/analysis). As shown in Table **S1**  Supplementary Table S1
Genes (24): PATZ1, KLF10, CTCFL, SP4, POU4F3, KLF1, KLF15, KLF7, KLF14, KLF4, TFAP2B, TRPS1, SP1, ZNF320, EGR1, KLF5, SP2, ZNF281, MAZ, POU4F1, PRDM9, KLF12, ZNF148, SP5

Column: 41598_2023_43982_MOESM10_ESM.docx-0-Item
Caption: expression, we performed transcription factor (TF) prediction with JASPAR (https://jaspar.genereg.net/analysis). As shown in Table **S1**  Supplementary Table S1
Genes (15): CTCFL, KLF5, ZNF148, ZNF281, KLF12, KLF7, MAZ, KLF1, SP2, SP4, KLF10, TFAP2B, PRDM9, SP1, KLF14
